Paper: PMC8060576
Source: Rummagene, which extracts columns of genes from supplementary tables. Genes are given as human symbols even where the study used another organism, and not in the table's order.

Column: Data_Sheet_1.docx-0-Gene
Caption: 0.08. Structural analyses of the TCI compassion (vs. revengefulness) scale can be found in **Supplementary S2**  Click here for additional data file
Genes (5): DRD2, DBH, OXTR, COMT, CD38
